Gene lists read by software from the paper's tables and supplementary files (Rummagene). Names were converted to human gene symbols, whatever the organism studied; row order is not kept.

Genes (11): TFAP2A EGR1 TF TP53 ETS1 SP1 JUN NFKB1 YY1 AR MYC
Column: JCMM-24-9085-s007.xlsx-Sheet1-Supplemental_table_S6_The_top_10_TFs_with_the_highest_number_of_target_pathways
Caption: Alpha TFAP2A and Jun Proto‐Oncogene (JUN), and their detail information is listed in Table **S6**  Table S6  Click here for additional data file

Genes (65): NFKB1 TFAP2C TBP YY1 GABPA STAT5B HIF1A POU2F1 TFAP2A RELA YBX1 NFKB2 CLEC5A BRCA1 EGR1 SMAD2 PPARG REL GATA2 PRDM14 SMAD3 STAT4 MXI1 ATF1 ELK1 GATA1 CEBPA USF1 CTCF ABL1 AR GATA3 NFIC IKBKB CREBBP ATF4 NFYA MAX STAT5A IKBKG CREB1 FOS JUN SMAD4 STAT2 SRF ETS2 NR3C1 SP1 FOXP3 E2F1 ATF2 ETS1 TP53 E2F4 ESR1 MYC SPI1 STAT1 CEBPB EP300 SMAD1 STAT6 TF STAT3
Column: JCMM-24-9085-s006.xlsx-Sheet1-Supplemental_table_S5_241_regulatory_relationship_between_64_TFs_and_17_frequently_dysregulated_pathways
Caption: we obtained 241 regulatory relationships between 64 TFs and 17 frequently dysregulated pathways (Table **S5**)  Table S5  Click here for additional data file

Paper: PMC7417717
